Paper: PMC12711699
Gene lists read by software from the paper's tables and supplementary files (Rummagene). Names were converted to human gene symbols, whatever the organism studied; row order is not kept.

Column: mmc3.xlsx-Sheet1-Gene
Genes (365): KCNK3 ATRX ACADVL GAL CRYAB DNAJC5 PLEKHM2 RBFOX3 MTO1 DMD GABRB3 BAG3 NEUROD2 ALMS1 SLMAP SLC13A5 KCNT1 GRIN2D ZEB2 PHACTR1 EMD PKP2 FKTN MTOR NECAP1 AARS1 GCSH DEPDC5 NTRK2 GLDC GNAO1 CACNA2D2 TPK1 CSTB PACS1 EPM2A CAD SLC6A8 FLNC KCNJ2 SCN8A GLRA1 MEF2C RASA1 TPM1 CLN6 FGF12 RRAS NKX2-5 MYL4 CLN8 CHRM3 ST3GAL5 MECP2 CACNA2D1 TNNI3 AP3B2 CERS1 CACNA1H CALM2 SRPX2 GAA DYRK1A LMNB2 ACTL6B FARS2 KCNE1 KCNE2 MT-ND1 TBC1D24 KCNC1 GATA6 PRDM8 PIGB FOLR1 PIGO CALR3 PRIMA1 LDB3 DSP FHL2 RAF1 GABRA5 LGI1 HCN1 SOS1 SYNGAP1 YWHAG SATB2 GOSR2 MAP2K1 CNTN2 CHRNB2 KCTD7 KCNJ10 ILK MAGI2 PIGP ADSL CHD2 GABBR2 RYR2 STXBP1 NEXN SCN2B HNRNPU PARS2 ARX SCN1A C12orf57 ARHGEF15 TTN KCND3 EFHC1 CYFIP2 PIGQ NHLRC1 SCARB2 GRIN2B NPPA PDLIM3 GABRB2 EHMT1 JPH2 ST3GAL3 SCN2A TGFB3 CTSD GABRA1 NEBL GRIN2A TSC1 BRAT1 JMJD1C KCNA1 CHRNA2 ELAC2 KCNT2 ADAM22 CLN3 GUF1 AFG2A TNNC1 CTF1 SLC19A3 SMC1A SCN4B SLC25A22 CLN5 RBM20 IQSEC2 ATP6AP2 LIAS BRAF DOCK7 TBL1XR1 ACTC1 PLN ALG13 RANGRF TCF4 MYH6 CALM3 PIGA AGL FBN1 AKAP9 FASN MYH7 SLC25A12 MED12 GABRA2 TNNT2 RNF13 HRAS PCDH19 MYLK2 KCNQ1 SNAP25 KCNE3 GATAD1 ATP1A3 CARS2 GLA CASK WWOX ABCC9 NGLY1 PLCB1 SYN1 CASQ2 PRKAG2 NF1 MT-ND5 CHRNA7 HCN4 ANKRD1 SCN5A DIAPH1 EEF1A2 PIK3AP1 MYPN PRICKLE2 CNTNAP2 FHL1 CSRP3 GABRG2 ATP1A2 CPA6 SNX27 NEDD4L TPP1 MYL3 PURA CACNB2 CACNA1E GATM TRDN SCN9A KCNJ8 SETD2 ITPA GPHN SCN3A JUP SERPINI1 DES ZDHHC9 POLG ROGDI SIK1 CAV3 CNPY3 KCND2 MBD5 SLC22A5 TCAP CHRNA4 KPNA7 FLNA CLCN4 RELN CALM1 TTR A2ML1 GJA5 GABRD IER3IP1 CACNB4 KCNA5 DOLK SLC2A1 CHRM2 STX1B SHOC2 NEXMIF UBA5 PRDM16 RIT1 CPT2 MDH2 ANK2 GABRB1 TMEM70 SLC9A6 DSC2 RBFOX1 EYA4 SOS2 MT-ND6 SLC6A1 CTNNA3 TSC2 MYBPC3 TMEM43 KCNA2 MFSD8 SNTA1 SPTAN1 DNM1 CASR NRXN1 GLS CUX2 STRADA NPRL3 VCL LRRC10 ALDH7A1 SPRED1 MYL2 MYOZ2 TRAK1 LAMA4 KCNH5 CACNA1C KCNE5 KCNQ3 PTPN11 TXNRD2 CPLX1 FRRS1L MYOM1 ACTN2 CDKL5 DNAJC19 MAP2K2 TMPO PTEN ARHGEF9 LAMP2 TRPM4 RANBP2 SGCE PNPO KCNB1 CBL PPT1 FKRP PIGV GRIN1 KCNJ5 PNKP PRICKLE1 SLC1A2 CACNA1A ALDH5A1 KRAS PIGG ARV1 GAMT KCNH2 SLC35A3 SLC12A5 ABAT KANSL1 SGCD RHOBTB2 KCNQ2 PRRT2 KCNMA1 SCN3B SZT2 AMT TK2 SCN1B NR2F1 NRAS RYR3 LMNA WDR45 SDHA PIGN SCN10A PNKD SLC35A2 DENND5A GPD1L UBE3A GATA4 FOXG1 DTNA PACS2 SYNJ1 DSG2

Column: mmc3.xlsx-Sheet1-Epilepsy_Panel_gTEX_data; mmc3.xlsx-Sheet1-Unnamed_7
Genes (223): CUX2 PRIMA1 PRDM8 IER3IP1 SLC25A22 PRRT2 GABBR2 MAGI2 KCNJ10 SCN9A CHRNA4 YWHAG ARHGEF15 STX1B ADSL DIAPH1 GRIN2D PIGB ATRX HCN1 CHRNA7 RELN TBC1D24 CACNA2D2 CLN5 NRXN1 MBD5 KCNMA1 SCN8A PIK3AP1 AMT NGLY1 CLN3 SLC9A6 TPP1 SCN2A RBFOX3 PNKD RNF13 CNTNAP2 GPHN HNRNPU MEF2C C12orf57 SNAP25 KPNA7 NPRL3 SGCE KCTD7 SCN1A GCSH SLC6A1 CPA6 CACNA1E KCNB1 BRAT1 IQSEC2 EEF1A2 GABRB2 GATM WDR45 RANBP2 CERS1 CTSD SLC19A3 AARS1 TCF4 GRIN2A PPT1 PIGO GLRA1 SYN1 MFSD8 PLCB1 PACS1 PIGN RBFOX1 CPLX1 KCNH5 GRIN2B ALDH5A1 RHOBTB2 TSC1 SLC12A5 FASN KCNH2 ARV1 PIGQ KANSL1 AFG2A NECAP1 CHRNA2 SATB2 NR2F1 KCNQ2 LIAS GABRA2 GUF1 CLCN4 CYFIP2 PTEN GABRD PIGP RYR3 FOXG1 GAL CNTN2 KCNA2 ARX TPK1 LMNB2 ABAT PIGG CHRNB2 PRICKLE1 DENND5A CSTB TBL1XR1 GABRG2 UBE3A CACNB4 MDH2 PACS2 TRAK1 FLNA NEXMIF FGF12 DOCK7 ATP6AP2 SLC13A5 SETD2 SYNJ1 GABRB3 ST3GAL3 GOSR2 CHD2 CAD SCN3A JMJD1C CNPY3 NTRK2 CACNA1A GLS SLC6A8 CASK SIK1 NHLRC1 KCNT2 POLG GABRB1 LGI1 MECP2 SERPINI1 PNPO KCND2 SLC25A12 PCDH19 DNAJC5 CLN6 AP3B2 ROGDI SLC35A2 GNAO1 PURA PNKP SZT2 CDKL5 CARS2 SMC1A MTOR SLC1A2 STRADA KCNC1 SNX27 DYRK1A FOLR1 UBA5 GAMT SRPX2 ZDHHC9 EPM2A WWOX FRRS1L CLN8 GABRA1 SCARB2 FARS2 ATP1A2 ADAM22 PHACTR1 DEPDC5 GRIN1 SLC35A3 PRICKLE2 DNM1 GLDC GABRA5 SYNGAP1 SCN1B KCNQ3 EHMT1 SLC2A1 NEDD4L ALG13 ST3GAL5 ALDH7A1 EFHC1 NEUROD2 ZEB2 PARS2 SPTAN1 ARHGEF9 CASR KCNT1 KCNA1 ITPA TSC2 PIGA ACTL6B STXBP1 PIGV CACNA1H ATP1A3

Column: mmc3.xlsx-Sheet1-Epilepsy_Panel_heart_single_cell_data
Genes (210): SCN2A GRIN2D CASR UBE3A TBL1XR1 NR2F1 PRDM8 SCARB2 CLN6 SZT2 PIGP SLC9A6 SYN1 GAMT SERPINI1 AFG2A KCNH5 ARV1 PTEN GABRA5 CERS1 CLCN4 ST3GAL5 SGCE SIK1 SMC1A PARS2 POLG GPHN EEF1A2 ALDH5A1 MTOR FASN NRXN1 NHLRC1 NTRK2 ACTL6B TPP1 ADAM22 PIGN GRIN2A TSC2 FLNA CACNA1E DYRK1A PURA CLN8 CPLX1 PNKP KCNMA1 MEF2C GABRB3 GABRA2 ALDH7A1 GLRA1 GAL PACS2 WWOX JMJD1C SETD2 HCN1 MDH2 CHD2 RBFOX1 CACNA2D2 KCNB1 PIGV KCNA1 SLC35A3 PNKD SLC6A1 GABRD TCF4 CARS2 ATP1A2 LIAS ARX NEDD4L RYR3 NEUROD2 SLC1A2 ABAT RNF13 SLC13A5 ZEB2 FARS2 STRADA CHRNA4 CHRNA7 ADSL CASK HNRNPU IQSEC2 PHACTR1 ATP6AP2 DNAJC5 FOLR1 KCND2 ARHGEF9 SATB2 TBC1D24 GABRB1 FGF12 LGI1 KCNT2 WDR45 SRPX2 KPNA7 CACNB4 ROGDI ALG13 PIK3AP1 CHRNA2 ATRX CSTB ITPA DENND5A CAD RBFOX3 CUX2 PIGB GABRB2 PIGQ STXBP1 SLC6A8 DIAPH1 SLC25A12 MAGI2 CACNA1A YWHAG CLN3 TPK1 SLC25A22 AMT CYFIP2 TRAK1 CTSD PACS1 CLN5 SPTAN1 ST3GAL3 CNPY3 GLDC BRAT1 ATP1A3 TSC1 SNX27 NGLY1 NEXMIF FRRS1L SCN3A LMNB2 CHRNB2 GABRA1 GRIN1 KANSL1 RANBP2 C12orf57 CPA6 PLCB1 UBA5 SLC12A5 KCNA2 CACNA1H ZDHHC9 ARHGEF15 NPRL3 GCSH STX1B PRIMA1 PRICKLE2 EFHC1 KCNJ10 GABRG2 NECAP1 FOXG1 GNAO1 AP3B2 GABBR2 CNTN2 PNPO EHMT1 EPM2A KCTD7 SYNJ1 SLC19A3 GRIN2B MBD5 PIGO MFSD8 GOSR2 CNTNAP2 GLS RHOBTB2 PIGA GATM GUF1 MECP2 PPT1 PRICKLE1 SLC35A2 RELN IER3IP1 KCNC1 SNAP25 DOCK7 CDKL5 PIGG DNM1 SYNGAP1

Column: mmc3.xlsx-Sheet1-CMAR_Panel_gTEX_data; mmc3.xlsx-Sheet1-Unnamed_31; mmc3.xlsx-Sheet1-CMAR_Panel_heart_single_cell_data
Genes (150): SCN9A GLA ALMS1 KCND3 MYH6 DSG2 CALM1 ACTN2 DSC2 KCNQ1 KRAS KCNE1 SLC22A5 PKP2 NF1 MED12 MYL4 NPPA SOS1 ACTC1 RAF1 CACNB2 KCNQ2 RRAS NRAS TNNC1 CHRM3 CASQ2 MYOM1 TMEM43 PLN CSRP3 EYA4 TXNRD2 PDLIM3 TNNI3 SDHA CALM3 PLEKHM2 MAP2K2 RASA1 MYBPC3 ACADVL SCN3B TTR RBM20 FKRP CHRM2 DEPDC5 ANK2 NEXN KCNK3 HCN4 SLC2A1 MAP2K1 SGCD SCN5A KCNE5 MYLK2 TRDN A2ML1 LMNA PRRT2 MYL2 NEBL LAMA4 TCAP KCNE3 FLNC SCN2B KCNJ2 CBL SCN4B DES RANGRF SCN1A DTNA TMEM70 PRDM16 GPD1L CPT2 RIT1 BRAF GATA6 RYR2 SCN1B TRPM4 TPM1 GATAD1 DNAJC19 JPH2 TGFB3 DOLK LDB3 DMD SCN8A TMPO AKAP9 KCNA5 SNTA1 KCNQ3 CALM2 SPRED1 JUP TTN KCNE2 CACNA2D1 VCL MYPN GAA DSP MTO1 PCDH19 ABCC9 KCNJ8 ILK FBN1 ANKRD1 PTPN11 SLMAP NKX2-5 HRAS AGL TNNT2 CTF1 EMD GJA5 CALR3 CTNNA3 CAV3 FKTN ELAC2 CACNA1C KCNH2 LAMP2 MYL3 LRRC10 MYOZ2 SHOC2 FHL2 PRKAG2 MYH7 CRYAB FHL1 SCN10A KCNT1 GATA4 SOS2 KCNJ5 BAG3

Column: mmc3.xlsx-Sheet1-Epilepsy_panel_genes_not_expressed_in_heart
Genes (57): RYR3 GRIN1 GLDC GABBR2 GABRG2 SCN9A SLC13A5 ACTL6B PCDH19 SCN3A GRIN2B CHRNA2 GABRD KCNH5 SLC1A2 CACNB4 AP3B2 CASR FRRS1L KCNA2 KCNJ10 CACNA1E NEXMIF KCNC1 KCNA1 GABRA2 KCNQ3 CHRNB2 GABRA1 LGI1 SATB2 KCNQ2 GABRA5 NEUROD2 HCN1 KPNA7 CPA6 CHRNA7 SCN1A AFG2A GAL RBFOX3 SCN2A CACNA1A GABRB2 KCND2 SLC19A3 CUX2 ARX FOLR1 GRIN2D SCN8A GLRA1 CNTNAP2 FOXG1 CHRNA4 CNTN2

Column: mmc3.xlsx-Sheet1-Unnamed_57
Genes (13): SLC2A1 KCNT1 AARS1 SCN1B KCNQ2 SCN8A PCDH19 KCNQ3 SCN9A KCNH2 DEPDC5 SCN1A PRRT2

Column: mmc3.xlsx-Sheet1-Unnamed_59
Genes (8): KCNQ3 FOXG1 SCN8A KCNA1 SCN1A PCDH19 SCN9A KCNQ2

Column: mmc4.xlsx-Sheet1-Unnamed_25
Genes (356): KCNB1 ELAC2 WDR45 SDHA DEPDC5 PRIMA1 TXNRD2 ACTN2 PRDM8 CHRM3 PPT1 TSC1 SLC35A3 EPM2A TBL1XR1 CTSD GABRA1 CACNA1H SLC25A22 ANKRD1 SLC22A5 DOLK RRAS TRAK1 CHRNA2 SRPX2 CSRP3 CALM1 C12orf57 NRAS MYL2 GRIN2A SNX27 ATP6AP2 SLC9A6 ST3GAL5 DTNA RANBP2 ARHGEF15 NR2F1 CHRNA7 MYOZ2 SMC1A SZT2 GABRA5 GCSH TPK1 AGL ZEB2 MYL3 DIAPH1 GABRA2 NPRL3 FARS2 EYA4 PLCB1 ACADVL EHMT1 DOCK7 CNPY3 PKP2 CHRNA4 PHACTR1 CPLX1 TBC1D24 GABRG2 CLN5 JPH2 PDLIM3 ALDH7A1 KCNQ1 GABRB3 PRRT2 GATA4 PRICKLE1 PACS2 YWHAG RBM20 GABRB1 SLC35A2 CAV3 DYRK1A NECAP1 NEUROD2 NEXMIF GABRB2 GLRA1 SETD2 KCNE3 CARS2 SCN9A ARX UBA5 SPRED1 CERS1 NRXN1 CSTB CLCN4 SNTA1 SOS2 KCND3 CTF1 TTN MTO1 FASN MYLK2 GPD1L WWOX SLC6A8 MYL4 TNNC1 PLEKHM2 KCNJ8 LDB3 SYNGAP1 CAD NEDD4L ATP1A3 SLC1A2 CPT2 MTOR MECP2 TMEM70 HCN1 CNTNAP2 KCNK3 PTEN GRIN2D IER3IP1 CLN8 NGLY1 FHL2 KCNT1 NTRK2 ZDHHC9 CTNNA3 KCNE2 CACNA1E LAMA4 KCND2 SLC25A12 RYR3 MYH6 RIT1 FKTN CBL ALDH5A1 KCNMA1 JMJD1C SHOC2 GOSR2 SNAP25 IQSEC2 CACNB2 PARS2 SCN4B MYBPC3 CNTN2 FGF12 SCN2B ANK2 CPA6 TCF4 NPPA TRDN DES SCN5A ALG13 GAMT SYN1 NEBL ILK SLC12A5 MYPN LIAS PNKD MEF2C KCNQ2 NF1 TMPO ABCC9 UBE3A ROGDI CASK RBFOX1 ITPA FKRP GATM NKX2-5 KCNJ10 CACNA2D1 DSP BAG3 LGI1 STX1B GATA6 AKAP9 ADSL SGCE ATP1A2 DNAJC19 SCN3B FLNC TGFB3 ATRX GAA GRIN2B FRRS1L CLN6 PCDH19 CALM3 PLN KCNC1 TMEM43 CALM2 SLMAP A2ML1 SERPINI1 GLS AFG2A SLC6A1 RBFOX3 AMT GABRD EEF1A2 PNKP ARHGEF9 RASA1 NEXN TCAP PNPO CLN3 PIGV AARS1 CHRNB2 ACTL6B LAMP2 SIK1 PIGN GJA5 PIGO TPM1 STXBP1 RANGRF SLC19A3 GAL PIGB MBD5 DMD ST3GAL3 KCNQ3 PURA PIGA VCL RHOBTB2 FOXG1 EFHC1 SPTAN1 SCN1A KCNT2 RELN SCN3A EMD PRDM16 SCN10A ACTC1 CASQ2 FLNA CALR3 RYR2 PIK3AP1 BRAT1 GRIN1 BRAF SCARB2 MYOM1 ALMS1 CUX2 SCN1B PIGP HNRNPU MED12 TSC2 MAP2K1 KPNA7 KCNA1 HCN4 KCNJ2 MDH2 TRPM4 SLC2A1 LMNA CDKL5 AP3B2 SGCD CRYAB CHRM2 PIGQ POLG KCNA5 MAP2K2 GUF1 TNNT2 SYNJ1 SCN2A GATAD1 SCN8A DENND5A CHD2 LMNB2 MAGI2 GABBR2 DSC2 MYH7 STRADA CACNB4 GNAO1 KCNE1 PRICKLE2 HRAS NHLRC1 TPP1 JUP SATB2 CYFIP2 CASR ABAT GPHN KCNH5 KCNJ5 DNM1 SOS1 DSG2 RNF13 PIGG LRRC10 KRAS MFSD8 CACNA1A CACNA2D2 PRKAG2 FBN1 FOLR1 PACS1 GLA CACNA1C GLDC TNNI3 ADAM22 TTR PTPN11 ARV1 SLC13A5 KCNH2 RAF1 KANSL1

Column: mmc5.xlsx-Sheet1-Gene_set_moduls
Genes (152): FHL1 SGCD MYL2 TNNT2 PRKAG2 SCN5A DEPDC5 MYH7 ACTC1 GJA5 DSP PLEKHM2 CALM3 PKP2 CRYAB JPH2 TNNI3 MED12 CACNA1C TTR MAP2K1 SHOC2 KCND3 SDHA GLA MYOZ2 DES CHRM2 GAA MYL3 GATA4 KCNE3 RYR2 CTF1 HRAS FKRP KCNQ2 PDLIM3 SLC22A5 KCNE5 SCN9A MYBPC3 BAG3 MT-ND6 CALM2 LRRC10 TK2 KCNA5 PCDH19 HCN4 KCNQ3 GATA6 SCN3B KCNE2 NEXN GPD1L MYH6 KCNJ2 CBL SCN1B ACTN2 MYL4 ANK2 LAMA4 FLNC LDB3 KCNE1 SCN8A SLMAP DOLK BRAF SOS2 TPM1 PTPN11 KCNT1 NEBL SPRED1 NPPA MYLK2 CACNA2D1 FHL2 DSG2 DSC2 FKTN KCNQ1 CASQ2 DMD NF1 ALMS1 NRAS MYPN LMNA MT-ND5 VCL PRRT2 RANGRF TTN ACADVL TXNRD2 SCN2B TMEM43 KCNJ5 TRPM4 EMD SNTA1 PLN MYOM1 TRDN SCN1A JUP ANKRD1 DTNA RAF1 KCNK3 NKX2-5 AKAP9 CSRP3 DNAJC19 CHRM3 ABCC9 FBN1 MTO1 RRAS LAMP2 SCN10A TNNC1 CACNB2 KRAS EYA4 RASA1 TCAP PRDM16 KCNJ8 AGL CALM1 SLC2A1 RIT1 MAP2K2 TMPO KCNH2 CALR3 CPT2 A2ML1 TGFB3 MT-ND1 SOS1 CTNNA3 GATAD1 ILK RBM20 SCN4B CAV3

Column: mmc6.xlsx-Sheet1-Unnamed_6
Genes (330): GCSH JPH2 CBL SCN1A GABRA5 RELN NEDD4L RBFOX3 DOCK7 CACNA1A PIGA ST3GAL5 TMEM70 TSC1 CAD SLC6A1 MTOR KCNE3 PLCB1 SCN8A DES ACTL6B CSRP3 HNRNPU PTEN EMD ADSL SGCE ILK CTSD CNTN2 MYLK2 FKRP SLC35A3 GRIN2A SOS1 GPD1L GATA4 KCNC1 CHD2 MAGI2 SCN2B PNKP FHL2 RANBP2 ROGDI GNAO1 CHRNA2 AMT UBA5 DSP STXBP1 PURA DSG2 SPTAN1 RYR2 HCN4 AP3B2 CLN5 MYOM1 LMNA SLC19A3 GOSR2 LAMP2 NRAS ATP1A2 FASN PACS2 RASA1 GATA6 EPM2A KCNQ1 TGFB3 JMJD1C ITPA TTR GABRB1 SLMAP SLC12A5 TBC1D24 SCN3B JUP KCNT2 SCN9A CACNA1C KCNA5 SNTA1 KCNJ5 MYPN SLC2A1 GAL CLCN4 SHOC2 KCNE1 CPA6 TPK1 RAF1 TBL1XR1 PKP2 LAMA4 AKAP9 EHMT1 KCNMA1 PIGV MYH6 GLS SCN2A GRIN2B SLC9A6 TNNI3 GABRA1 TRPM4 ADAM22 SMC1A SIK1 KCND2 KCNJ8 KCNT1 SNAP25 CDKL5 SGCD GRIN2D GATAD1 PIGN ATP1A3 HCN1 PLEKHM2 TRDN DEPDC5 KCNJ2 SLC25A22 KANSL1 PRRT2 NRXN1 SCN3A TCF4 CALM1 MAP2K2 GJA5 PRIMA1 GAA HRAS TMEM43 FARS2 TNNT2 PNPO NGLY1 SCN5A PDLIM3 RBM20 NHLRC1 CACNA1H KCNQ3 TPP1 CHRNA4 NEBL ACTC1 NTRK2 CACNA2D2 GRIN1 MED12 DIAPH1 SCN4B PHACTR1 TNNC1 SLC25A12 SCARB2 GLRA1 GABRB2 YWHAG CASR PRDM8 ZEB2 GABRB3 ARHGEF15 SZT2 MDH2 DYRK1A PIGB PPT1 MYL4 SLC1A2 NECAP1 LRRC10 NR2F1 KCNH2 BAG3 SATB2 POLG ATRX ELAC2 GABBR2 LGI1 CLN3 CNTNAP2 NF1 KCNA1 CHRNA7 ALMS1 KCNB1 KCNK3 RIT1 FOXG1 MEF2C MYL2 UBE3A TXNRD2 FLNC CASQ2 KCNE2 SLC13A5 SPRED1 CACNB2 KCND3 SOS2 NEXN GABRA2 PIGQ SYNGAP1 SETD2 TRAK1 MECP2 TTN FOLR1 CALM2 ARHGEF9 PRICKLE1 DSC2 C12orf57 RRAS ACTN2 ANKRD1 GAMT DTNA PARS2 CSTB CLN8 NPPA FGF12 TPM1 RBFOX1 KCNE5 KCNQ2 SCN10A SCN1B CACNA2D1 EEF1A2 KCNA2 GLDC CRYAB LDB3 CUX2 TCAP SYN1 KPNA7 MFSD8 PRDM16 ABCC9 AGL RHOBTB2 WDR45 ST3GAL3 KCNH5 PIGO PNKD RNF13 ARX CACNB4 MYH7 CTF1 MAP2K1 SERPINI1 CAV3 GATM PRICKLE2 BRAT1 MYL3 CLN6 SLC35A2 KCTD7 PACS1 AFG2A NKX2-5 FBN1 SLC22A5 CACNA1E STX1B MYBPC3 STRADA A2ML1 DNAJC5 MYOZ2 ANK2 WWOX PIGP FHL1 GABRD VCL CPLX1 RYR3 IQSEC2 SYNJ1 RANGRF GUF1 CYFIP2 CHRM3 NEUROD2 DENND5A BRAF CPT2 GABRG2 NPRL3 SNX27 TSC2 PRKAG2 CNPY3 CARS2 EYA4 EFHC1 CHRNB2 ZDHHC9 KRAS PLN DNAJC19 GLA ALDH7A1 LIAS ABAT CHRM2 FRRS1L

Column: mmc6.xlsx-Sheet1-Unnamed_17
Genes (415): SHOC2 TNNT1 TTR SLC5A6 CBL RELN SLC22A5 PRDM8 NUDT6 PIGG JPH2 ANK2 SLC25A12 SPTAN1 PEG10 PRIMA1 ADSL KCNE3 RPL6 FBN1 LYRM4 GABRB2 NTN3 IL2RG WWOX NEXN FOXG1 MFSD8 ING1 LIAS PDCD10 EMD CACNA1A GAA CALM3 NRAS AFG2B NHLRC1 CACNB4 PIGQ COMT NR2F1 MYL2 FOLR1 GLDC NPRL3 EEF1A2 ATRAID FLNC ARV1 GABBR2 PACS1 KCNE5 GAL CASR DIAPH1 ANKRD1 SYNGAP1 CTF1 KRAS GRIN1 CALM2 ADAM22 PDLIM3 KPNA7 GABRG2 GABRA2 LRRC10 PIDD1 DEPDC5 RRAS DYRK1A GATM FHL1 FRRS1L MYPN CERS1 TBC1D24 CLN3 NF1 MED12 SMIM11 MTO1 PACS2 RASA1 TPM1 CYFIP2 GOSR2 ZNF721 TTN CFAP74 CACNA1H SGCD PNKD CSTB SLC25A22 STYXL1 ATP1A3 SCN10A HNRNPU ALMS1 DOLK PRKAG2 ST3GAL5 PTEN SPRED1 CACNA1C GPD1L ABAT CLN8 LDB3 SNTA1 DNAJC19 MYL3 PTPN6 PRRT2 SCN3B KCND3 CLN6 SLC1A2 NEUROD2 CTSD RHOBTB2 PHACTR1 YIPF7 SCN4B TRAK1 GPLD1 RNF13 SCN5A MYBPC3 ACTN2 SIK1 MAP2K2 NHLRC4 SYNJ1 KDELR1 SCN8A CHRM2 LRRC56 BAG3 KCNC1 SNX27 ZEB2 ATP1A2 KCNT1 PNPO CHRNA2 NEDD4L CACNA1E ARHGEF15 SLC12A5 KCNA2 SCN1B AGL TCF4 METAP1D FARS2 CACNA2D1 LMNA SERPINI1 TBL1XR1 BBIP1 TTC13 CHRNB2 GATAD1 SLMAP HCN1 IER3IP1 TTC3 KCNJ5 GUF1 CALM1 RYR3 MED8 CNTNAP2 SZT2 DDRGK1 TCAP KANSL1 NGLY1 FKRP DLG4 PIGB CACNB2 PIGV GDF1 TMEM43 SETD2 ST3GAL3 GLS KLLN UBA5 GRIN2D PARS2 KCNH5 NECAP1 NEBL TMEM70 SGCE SCN2B TGFB3 GNAO1 PRICKLE2 PURA RBFOX1 KCNA1 MTOR TPK1 MAP2K1 IQSEC2 RAF1 AP3B2 RANBP2 CAV3 RYR2 GRIN2A SCN1A RIBC1 PLEKHM2 ROGDI NOS3 KCNH2 DNAJC5 SLC19A3 SMC1A NISCH RPL9 TNNC1 CAD GCSH SLC6A8 NRXN1 A2ML1 DOCK7 KCNQ2 CNPY3 JMJD1C TRPM4 DSP KCNE2 SOHLH1 GAMT GFI1B PIGP KCND2 GABRA4 KCNJ8 SCN2A PIGO CIZ1 MBD5 CHD2 AAMP CUX2 ACADVL CASQ2 GATA6 JUP IQCE EPM2A KCNK3 EHMT1 MYOZ2 MDH2 PRDM16 RAB27A FASN KCNJ2 CALR3 RANGRF LMNB2 KCNE1 STX1B ELOC CSRP3 GABRB3 CDKL5 PIGN PIGA TSC1 SLC9A6 CNTN2 CHRM3 ALDH5A1 LGI1 ABCC9 POLG LAMP2 DENND5A SCN9A NTRK2 ITPA DES KCNQ3 SLC13A5 C12orf57 ARRDC1 PRICKLE1 TFR2 GRIN2B SLC2A1 KCNB1 DTNA PIM2 MEF2C HCN4 KCNMA1 GATA4 FHL2 ELAC2 SLC35A2 SLC6A1 MYH7 CHRNA7 ARHGEF9 CGAS ZDHHC9 PRR14L TNNT2 TNNI3 SOS1 YWHAG MYOM1 MYH6 UBE3A KCTD7 EYA4 LAMA4 CPT2 HRC TIPIN AMT PLCB1 SCARB2 MECP2 KCNA5 DRC12 GJA5 RBFOX3 SNAP25 RBM20 PNKP CPLX1 NKX2-5 DNM1 GABRB1 RELCH ACTC1 PTPN11 CACNA2D2 RPLP2 SCN3A GLA CLN5 PKP2 ATRX GABRA5 APOBR NTHL1 AFG2A MAGI2 DSG2 STRN4 GABRA1 PPT1 GLRA1 DNASE1L1 RIT1 KCNT2 GABRD CPA6 ABHD18 EFHC1 DSC2 AKAP9 CLCN4 SYN1 FAM47E CHRNA4 C19orf44 PLN TRDN CRYAB VCL WDR45 TSC2 MEX3A ACTL6B ARX STRADA NUP188 SATB2 SOS2 TPP1 STXBP1 BRAF PNCK KCNQ1 RRP8 NPPA CARS2 ALDH7A1 HRAS BRAT1 ILK TXNRD2 MYLK2 SLC35A3 FGF12 BCL7C MYL4 ORC4 PNMT GADD45B

Column: mmc6.xlsx-Sheet1-Enhancer_information_related_to_figure_3
Genes (5): KCNQ3 KCNH2 GATA4 LDB3 GATA6
